Paper: PMC11685768
Gene lists read by software from the paper's tables and supplementary files (Rummagene). Names were converted to human gene symbols, whatever the organism studied; row order is not kept.

Column: 41467_2024_54964_MOESM4_ESM.xlsx-S1-Unnamed_7
Genes (7): KRT1, KRT9, KRT4, KRT10, KRT5, KRT3, KRT7
